Paper: PMC4102424
Source: Rummagene, which extracts columns of genes from supplementary tables. Genes are given as human symbols even where the study used another organism, and not in the table's order.

Column: pgen.1004498.s022.docx-0-gene_s
Caption: in more detail. Within each population, 6 to 11 of such alleles were identified (**Table S6**)  Phenotype and disease associations of perfect linkage disequilibrium indel-SNP pairs.(DOCX)  Click here for additional data file
Genes (6): ABHD13, SPAG17, PDE4D, ITGA2, TLR1, MYRIP
